Gene lists read by software from the paper's tables and supplementary files (Rummagene). Names were converted to human gene symbols, whatever the organism studied; row order is not kept.

Genes (6): IRF1, IRF8, IRF5, USF2, CTCF, CTCFL
Column: 12672_2025_Article_2515.nxml-Table_1-Binding_protein

Genes (30): FCGR3A, CD274, HAVCR2, ITGB2, STAT1, TNFRSF9, IL2RA, CLEC7A, CXCL10, FOXP3, IFNG, CCR1, CD80, TLR8, CD86, FCGR1A, KLRK1, FCGR2A, IRF4, GBP5, CXCL9, TNFSF13B, CXCL12, IDO1, ITGAX, ICAM1, CCL17, CXCL11, CD163, GZMB
Column: 12672_2025_2515_MOESM1_ESM.docx-0-Node

Genes (9): CXCL9, CXCL10, GBP1, CXCL11, BATF2, GBP4, IFNG, GBP5, CCL18
Column: 12672_2025_2515_MOESM2_ESM.docx-0-Gene_Name

Paper: PMC12061829
